Source: Rummagene, which extracts columns of genes from supplementary tables. Genes are given as human symbols even where the study used another organism, and not in the table's order.

Genes (6): CLTC, CLTCL1, EEF2, FGB, MT-ND2, RHO
Column: pone.0064312.pdf-0-Locus

Paper: PMC3669371
